Paper: PMC7450696
Source: Rummagene, which extracts columns of genes from supplementary tables. Genes are given as human symbols even where the study used another organism, and not in the table's order.

Column: v1.xml-Table_2-Gene_Symbol
Genes (14): CDC25C, IGFBP6, PLPP3, PPFIBP1, FBXO6, RDM1, JARID2, ALDH3A2, LGALS3, NFIB, ADGRF1, RPL34, SUSD2, TANK

Column: v1.xml-Table_3-Gene_Symbol
Genes (15): DYNC1I1, HLA-DOA, HLA-DPA1, SLITRK4, PLSCR1, ANKS1A, PPARGC1A, HLA-DQA1, HLA-DMB, CISH, THBS2, TRIM48, AKR1B1, HLA-DRB4, HLA-DPB1
